Gene lists read by software from the paper's tables and supplementary files (Rummagene). Names were converted to human gene symbols, whatever the organism studied; row order is not kept.

Genes (11): C3 CPN1 GNAS HIF1A HPRT1 IRAG1 KDR LBP LRP8 PTPRE VEGFA
Column: dsy001_supplementary_table_s1-6.xlsx-S2-QPCR_primers-Genes
Caption: IN brief, BSP primers were designed using the online MethPrimer software and listed in **Supplementary Table S1**  Click here for additional data file

Genes (6): ARAP1 CPN1 DHCR7 HOXA2 NNAT TRMU
Column: dsy001_supplementary_table_s1-6.xlsx-S4-DMRs-Promoter_Genes
Caption: IN brief, BSP primers were designed using the online MethPrimer software and listed in **Supplementary Table S1**  Click here for additional data file

Genes (36): ADAMTS2 ARAP1 ARHGAP27 ASB13 BLCAP CACNA1S CACNB1 CNIH3 CPN1 CYREN DHCR7 DLGAP4 DMKN EGFL7 FAM171A1 FCN2 GLP2R GNAS HOXA2 IRAG1 LRP8 MEDAG MEST NFE2L3 PACSIN1 PKD1 PTPA PTPRE RARB RSF1 SLC22A3 SLC5A2 SLC6A18 SULT1C3 TBCD VPS53
Column: dsy001_supplementary_table_s1-6.xlsx-S4-DMRs-Genebody_Genes
Caption: IN brief, BSP primers were designed using the online MethPrimer software and listed in **Supplementary Table S1**  Click here for additional data file

Genes (51): ACO1 ACTA1 ACTA2 ACTB ACTG2 ALDH2 ALDOA ASRGL1 C3 CAPZB CAT CLCA1 CRYL1 CRYZ DAO EEF1G EIF5A ENOSF1 FBP1 FLNC FTL GATM GPD2 GUSB HNRNPA2B1 HNRNPF HNRNPH1 HNRNPU HSP90B1 HSPA2 HSPB1 KRT10 KRT17 KRT20 KRT8 LAP3 NPC2 PCK2 PDIA6 PGM1 PPA1 RAB1A REG3G RPSA SEC13 TUBB TUBB1 UBA1 UBE2D2 UBE2J1 WARS2
Column: dsy001_supplementary_table_s1-6.xlsx-S5-protein_expression-Gene_symbol
Caption: IN brief, BSP primers were designed using the online MethPrimer software and listed in **Supplementary Table S1**  Click here for additional data file

Paper: PMC6014285
